Paper: PMC8513837
Gene lists read by software from the paper's tables and supplementary files (Rummagene). Names were converted to human gene symbols, whatever the organism studied; row order is not kept.

Column: pone.0258243.s001.xlsx-De-Identified-PatientFirstLanguage
Caption: (XLSX)  Click here for additional data file
Genes (5): ASL, ENG, RUSF1, SFTPA1, UNK
